Paper: PMC7809423
Source: Rummagene, which extracts columns of genes from supplementary tables. Genes are given as human symbols even where the study used another organism, and not in the table's order.

Column: 41598_2020_79235_MOESM1_ESM.xls-Sheet1-Title
Caption: Based on **1**  Supplementary Information 1
Genes (21): CCNB1, ERCC6L, AURKB, KIF2C, MAD2L1, CDCA8, SKA1, NDC80, SPC25, CENPQ, CENPF, RCC2, CENPA, CENPE, CDC20, CENPO, KIF2A, CDK1, BUB1B, MCC, NUF2

Column: 41598_2020_79235_MOESM1_ESM.xls-Sheet1-Identifying_of_biomarkers_associated_with_gastric_cancer_based_on_11_topological_analysis_methods_of_CytoHubba
Caption: Based on **1**  Supplementary Information 1
Genes (20): IGFBP3, IGFBP7, ZWILCH, MELTF, SHISA5, MATN3, ERCC6L, FBN1, IGFBP4, FSTL1, EVA1A, LGALS1, CALU, FSTL3, RCC2, PCSK9, FAM20A, RCN1, SGO2, SPP1

Column: 41598_2020_79235_MOESM1_ESM.xls-Sheet1-Unnamed_2; 41598_2020_79235_MOESM1_ESM.xls-Sheet1-Unnamed_3
Caption: Based on **1**  Supplementary Information 1
Genes (20): NCAPG, CCNB1, KIF2C, TOP2A, NDC80, MAD2L1, CDC20, CENPF, ASPM, TPX2, BUB1B, UBE2C, CDCA8, AURKB, AURKA, CENPE, KIF11, CCNA2, CDK1, C3

Column: 41598_2020_79235_MOESM1_ESM.xls-Sheet1-Unnamed_4
Caption: Based on **1**  Supplementary Information 1
Genes (20): KIF20A, NDC80, AURKA, CCNB1, KIF11, BUB1B, CCNA2, NUSAP1, TOP2A, UBE2C, CDC20, CENPF, CDCA8, CDK1, AURKB, NCAPG, MAD2L1, KIF2C, CENPE, NUF2

Column: 41598_2020_79235_MOESM1_ESM.xls-Sheet1-Unnamed_5
Caption: Based on **1**  Supplementary Information 1
Genes (21): CCT2, FN1, RAB38, KIF4A, COL18A1, LAMC1, PENK, NCAPG, GRP, CALU, DSN1, PAK2, PSMD3, CXCL8, SUMO1, AURKA, NDC1, RAB37, UBE2D1, C3, RRM2

Column: 41598_2020_79235_MOESM1_ESM.xls-Sheet1-Unnamed_6
Caption: Based on **1**  Supplementary Information 1
Genes (21): RAB37, FPR3, GAL, GNB4, SUCNR1, CXCL6, SSTR1, MELK, CXCL8, PNOC, PENK, CXCL1, GNAI2, C3, HCAR3, FPR2, PMCH, C5AR1, MATN3, QPCT, ADCY3

Column: 41598_2020_79235_MOESM1_ESM.xls-Sheet1-Unnamed_7
Caption: Based on **1**  Supplementary Information 1
Genes (20): CDCA8, NUP43, AURKA, TOP2A, CDC20, UBE2C, DSN1, CDK1, KIF11, CENPF, CCNA2, CCNB1, MAD2L1, C3, NDC80, BUB1B, FN1, KIF2C, CENPE, AURKB

Column: 41598_2020_79235_MOESM1_ESM.xls-Sheet1-Unnamed_8
Caption: Based on **1**  Supplementary Information 1
Genes (20): CALU, LAMB1, DSN1, CDC20, CDK1, C3, CXCL8, FUCA2, AURKA, FN1, CCT2, CCNB1, UBE2C, BUB1B, UBE2D1, AURKB, TUBB, SUMO1, MAD2L1, CCNA2

Column: 41598_2020_79235_MOESM1_ESM.xls-Sheet1-Unnamed_9
Caption: Based on **1**  Supplementary Information 1
Genes (20): AURKA, CDK1, CCNA2, DSN1, NUP43, PLAU, FPR2, CDC20, POLR2G, C3, CXCL8, PAK2, UBE2C, SUMO1, ITGA1, CCT2, NOTCH1, RAB37, FN1, UBE2D1

Column: 41598_2020_79235_MOESM1_ESM.xls-Sheet1-Unnamed_10
Caption: Based on **1**  Supplementary Information 1
Genes (20): CCNB1, PSMA7, CDK1, UBE2D1, CXCL8, SUMO1, NUP43, ITGA1, UBE2C, STATH, KIF4A, PAK2, DSN1, AURKA, LAMB1, C3, FN1, CCNA2, CDC20, AURKB

Column: 41598_2020_Article_79235.nxml--Gene_symbol
Caption: as well as other clinical features investigated by Cox analysis were shown in Table **2**  Univariate and multivariate Cox analysisHRAgeGradeStageMC3CDK1BUB1BFN1CCNB1CDC20
Genes (11): FN1, CCNA2, CDC20, UBE2C, BUB1B, AURKA, CCNB1, CDK1, MAD2L1, AURKB, C3

Column: 41598_2020_Article_79235.nxml--Variables
Caption: as well as other clinical features investigated by Cox analysis were shown in Table **2**  Univariate and multivariate Cox analysisHRAgeGradeStageMC3CDK1BUB1BFN1CCNB1CDC20
Genes (6): HR, FN1, TBXT, C3, BUB1B, CDK1

Column: 41598_2020_Article_79235.nxml--Unnamed_5
Caption: as well as other clinical features investigated by Cox analysis were shown in Table **2**  Univariate and multivariate Cox analysisHRAgeGradeStageMC3CDK1BUB1BFN1CCNB1CDC20
Genes (7): CCNB1, C3, FN1, CDC20, CDK1, BUB1B, HR
